Paper: PMC10726672
Source: Rummagene, which extracts columns of genes from supplementary tables. Genes are given as human symbols even where the study used another organism, and not in the table's order.

Column: 12943_2023_Article_1903.nxml--Fusion_gene
Caption: describes documented RAF1 alterations observed in several cancer types (Fig. 1, Tables 1 and **2**)  Classification of oncogenic RAF1 activating fusionsMBNL-1TMF1QKISOX6FYCO-1GOLGA-4NFIASRGAP3LRCH3CTDSPLMAP4PRXAR2ACTNNA1GATMPDZRN3HERPUD1TRIM33LRRFIP2SLMAPMTAPATG7
Genes (17): SLMAP, HERPUD1, NFIA, CTNNA1, SOX6, SRGAP3, QKI, LRRFIP2, MAP4, TRIM33, ATG7, GATM, PDZRN3, LRCH3, CTDSPL, MTAP, TMF1
